Paper: PMC12828936
Source: Rummagene, which extracts columns of genes from supplementary tables. Genes are given as human symbols even where the study used another organism, and not in the table's order.

Column: 12951_2026_Article_4026.nxml-Table_1-Gene_name
Genes (8): GAPDH, ATF2, AKT1, HK1, JAK2, BCL2, SRC, STAT3
